Gene lists read by software from the paper's tables and supplementary files (Rummagene). Names were converted to human gene symbols, whatever the organism studied; row order is not kept.

Genes (5): BBC3, BID, CASP12, CASP8, PMAIP1
Column: 42490_2021_Article_52.nxml--Pro-apoptotic_factors
Caption: The Tables **1**  Apoptotic factorsBCL2BCLxLMCL1XIAPCFLIPTERT

Paper: PMC8074458
